Source: Rummagene, which extracts columns of genes from supplementary tables. Genes are given as human symbols even where the study used another organism, and not in the table's order.

Genes (10): ARFGEF1, RC3H2, RUFY2, ZMYND8, POC1B, NPLOC4, CAPRIN2, DCBLD2, SENP5, HMGCR
Column: CRJ2019-9107806.nxml--Gene_name
Caption: (baculoviral inhibitor of apoptosis repeat-containing 6)) were found to be related to the disease (**Table 5**)  The circular RNAs (circRNAs) correlated with non-small cell lung cancerMDM2ATF2DICER1PRKAA1BIRC6BUB1RIPK1CDC25C

Genes (8): DICER1, BUB1, BIRC6, PRKAA1, CDC25C, ATF2, RIPK1, MDM2
Column: CRJ2019-9107806.nxml--Gene_symbol

Paper: PMC6900950
